Paper: PMC7597554
Gene lists read by software from the paper's tables and supplementary files (Rummagene). Names were converted to human gene symbols, whatever the organism studied; row order is not kept.

Column: main.nxml--Item
Caption: FAT/CD36 and I-FABP in both the male and female pigeon intestine (P < 0.05) (**Table 5**)  P values for the effects of stage, sex, and their interaction in gene expression of nutrient transporters in the duodenum and jejunum in male and female pigeons during the incubation and chick-rearing periodDuodenumStageFAT/CD36I-FABPSGLT1GLUT2CAT1B0AT1ASCT1EAAT3PepT1
Genes (6): SLC2A2 SLC6A19 FABP2 SLC1A4 SLC5A1 SLC1A1
